Paper: PMC10730955
Source: Rummagene, which extracts columns of genes from supplementary tables. Genes are given as human symbols even where the study used another organism, and not in the table's order.

Column: mmc1.docx-2-id
Caption: Figure S1Supplementary material
Genes (127): AIFM1, AIM2, AKT1, AKT2, AKT3, APAF1, APIP, ATM, BAD, BAK1, BAX, BCL2, BCL2L1, BID, BIRC2, BIRC3, CAPN1, CAPN2, CASP1, CASP10, CASP3, CASP4, CASP5, CASP6, CASP7, CASP8, CASP9, CFLAR, CHMP2A, CHMP2B, CHMP4A, CHMP4B, CHMP4C, CHMP6, CHMP7, CHP1, CHP2, CHUK, CSF2RB, CYCS, DFFA, DFFB, DHX9, DPP9, ELANE, ENDOD1, ENDOG, EXOG, FADD, FAS, FASLG, GSDMB, GSDMC, GSDMD, GSDME, GZMA, GZMB, HMGB1, IKBKB, IKBKG, IL18, IL1A, IL1B, IL1R1, IL1RAP, IL3, IL3RA, IRAK1, IRAK2, IRAK3, IRAK4, IRF1, IRF2, MAP3K14, MEFV, MLKL, MYD88, NAIP, NFKB1, NFKBIA, NGF, NLRC4, NLRP1, NLRP3, NLRP6, NLRP9, NTRK1, PIK3CA, PIK3CB, PIK3CD, PIK3CG, PIK3R1, PIK3R2, PIK3R3, PIK3R5, PPP3CA, PPP3CB, PPP3CC, PPP3R1, PPP3R2, PRKACA, PRKACB, PRKACG, PRKAR1A, PRKAR1B, PRKAR2A, PRKAR2B, PRKX, PYCARD, RELA, RIPK1, RIPK3, TLR3, TNF, TNFRSF10A, TNFRSF10B, TNFRSF10C, TNFRSF10D, TNFRSF1A, TNFSF10, TP53, TP63, TRADD, TRAF2, TREM2, XIAP, ZBP1

Column: mmc1.docx-8-Cell_marker
Caption: Figure S1Supplementary material
Genes (5): CXCL14, KRT10, KRT14, KRT5, MKI67
